Source: Rummagene, which extracts columns of genes from supplementary tables. Genes are given as human symbols even where the study used another organism, and not in the table's order.

Genes (13): CXCL12 MMP2 APOD DCN SRPX LUM COL1A2 CCDC80 MGP CFD COL6A3 DPT SERPINF1
Column: 725.nxml-Table_2-Unnamed_0

Paper: PMC10911805
